Paper: PMC10076583
Gene lists read by software from the paper's tables and supplementary files (Rummagene). Names were converted to human gene symbols, whatever the organism studied; row order is not kept.

Column: Table_2.docx-0-Antibody_Name
Caption: were assessed using ImageJ software. Primary antibodies used in this study are listed in **Supplementary Table 2**  Click here for additional data file
Genes (5): ALKBH5, IGF2BP2, METTL3, METTL5, YTHDF1

Column: Table_1.docx-0-Primer_Name
Caption: System (Roche) following the manufacturer’s instructions. Primers used for RT-qPCR analysis are shown in **Supplementary Table 1**  Click here for additional data file
Genes (23): ALKBH5, CBLL1, FTO, HNRNPA2B1, HNRNPC, IGF2BP1, IGF2BP2, IGF2BP3, METTL14, METTL16, METTL3, METTL5, RBM15, RBM15B, RBMX, VIRMA, WTAP, YTHDC1, YTHDC2, YTHDF1, YTHDF2, YTHDF3, ZC3H13
